Gene lists read by software from the paper's tables and supplementary files (Rummagene). Names were converted to human gene symbols, whatever the organism studied; row order is not kept.

Genes (374): A2M, ABCG2, ACACB, ACE, ACLY, ACO1, ACSL4, ACSS2, ACTA1, ACTB, ACTBL2, AGRN, AKR1A1, AKR1B1, AKR1C3, AKR1E2, AKR7A2, ALB, ALDH9A1, ALDOA, ANGPTL4, ANPEP, ANXA1, ANXA5, ANXA6, APOA1, APOA2, APOB, APOC1, APOE, APOH, APRT, ARHGAP18, ARPC5, ATP5F1B, AZGP1, B2M, B4GALT1, B4GALT5, BAIAP2, BROX, BSG, BST2, BTN1A1, C3, C4A, C4B, C4BPA, CA6, CACNA2D1, CBR1, CCL28, CD14, CD151, CD36, CD55, CD59, CD81, CD9, CDC42, CDH1, CEACAM1, CEL, CES3, CFL1, CHI3L1, CHID1, CHMP1A, CHMP1B, CHMP2A, CHMP3, CHMP4B, CHRDL2, CIB1, CIDEA, CLIC1, CLIC4, CLU, CMPK1, CNDP2, CNP, COL4A1, COL4A2, COMT, CP, CRABP2, CRYAA, CRYBA2, CRYBA4, CRYBB1, CRYBB2, CRYBB3, CSN1S1, CSN2, CSN3, CST3, CUTA, CXCL17, CYBRD1, DBI, DCD, DDAH1, DEFB1, DPM3, DPYSL2, DPYSL3, DSTN, EEF2, EHD1, EHD4, EIF3I, ENO1, ENO3, ENTPD3, EPCAM, EPS8L2, ESD, EZR, FABP3, FASN, FDPS, FGB, FKBP1A, FN1, FOLR1, FTH1, GANAB, GAPDH, GATM, GC, GDI2, GGT1, GGT5, GLIPR2, GMDS, GNAI3, GNAQ, GNAS, GNB1, GNB2, GNG12, GOLGA3, GPM6B, GPRC5B, GPRC5C, GPX3, GREM2, HAPLN1, HAPLN3, HLA-A, HLA-B, HLA-DRA, HLA-DRB1, HLA-DRB5, HP, HPX, HSP90AA1, HSPA5, HSPA8, HSPB1, IDH1, IGFBP2, IGLL5, IQGAP1, IST1, JCHAIN, KRT1, KRT10, KRT14, KRT2, KRT5, KRT6A, KRT6B, KRT9, LALBA, LDHB, LGALS3BP, LGALS9, LIPG, LPL, LPO, LRG1, LRRC26, LSS, LTF, LY6D, LYN, LYPLA1, LYZ, MARCKSL1, MATN2, MATN3, MDH1, MFGE8, MGP, MIF, MRC1, MSN, MT-CO2, MUC1, MUC4, MYH9, MYL6, MYO1C, MYOF, NAMPT, NAPG, NARS1, NHERF1, NHERF2, NIBAN2, NPNT, NUCB1, OLAH, OLFM4, PACSIN2, PACSIN3, PADI2, PARK7, PCBP1, PDCD10, PDCD6, PDCD6IP, PDZK1IP1, PEBP1, PFN1, PGD, PGK1, PGM1, PIGR, PIP, PKM, PLG, PLIN2, PLIN3, PLOD1, PLSCR1, PODXL, PPIA, PRADC1, PRDX1, PRDX2, PRDX3, PRDX5, PROM1, PROM2, PRPS2, PRSS8, PSAP, PSCA, PTHLH, QSOX1, RAB10, RAB18, RAB1A, RAB33B, RAB35, RAB5A, RAB5C, RAB7A, RAC1, RACK1, RALB, RDX, RHOA, RHOC, RPL11, RPL12, RPL13, RPL13A, RPL14, RPL15, RPL18, RPL21, RPL22, RPL23, RPL24, RPL27, RPL27A, RPL28, RPL32, RPL34, RPL35A, RPL36, RPL4, RPL5, RPL6, RPL7, RPL7A, RPL8, RPLP1, RPLP2, RPS11, RPS13, RPS15A, RPS16, RPS2, RPS20, RPS24, RPS25, RPS29, RPS3, RPS3A, RPS4X, RPS6, RPS7, RPS8, RRAS, S100A11, S100A14, S100A16, S100B, SCARB1, SDCBP, SELENBP1, SELENOP, SERPINA1, SERPINA3, SFRP1, SHROOM3, SLC1A5, SLC34A2, SLC3A2, SLC44A2, SLC5A1, SMPDL3B, SNAP23, SNX18, SOSTDC1, SPINT1, SPP1, STC1, STEAP4, STOM, STX3, STXBP2, SUMF2, TAOK3, TC2N, TF, THBS1, TIMP1, TIMP4, TKT, TLR2, TMC4, TMC5, TMSB10, TNC, TNFRSF11B, TNFSF10, TNFSF13, TPI1, TPM3, TSG101, TSKU, TSPAN6, TSPAN9, TUBB, UGP2, VAT1, VPS4A, VPS4B, VTA1, VTN, WARS1, WDR1, XDH, YES1, YWHAE, YWHAG, YWHAH, YWHAZ, ZG16B
Column: JEX2-5-e70200-s002.xlsx-Milk_EVs_Vs_FASTreport_pgmatrix-Genes

Genes (92): ADAM10, BSG, BTN1A1, CD14, CD151, CD36, CD44, CD47, CD55, CD63, CD74, CD81, CD82, CD9, CD93, EPCAM, FOLR1, GNA11, GNA12, GNA13, GNA14, GNA15, GNAI1, GNAI2, GNAI3, GNAL, GNAO1, GNAQ, GNAS, GNAT1, GNAT2, GNAT3, GNAZ, GPC1, GPC2, GPC3, GPC4, GPC5, HFE, HLA-A, HLA-B, HLA-C, HLA-DMA, HLA-DMB, HLA-DOA, HLA-DOB, HLA-DPA1, HLA-DPB1, HLA-DQA1, HLA-DQA2, HLA-DQB1, HLA-DQB2, HLA-DRA, HLA-DRB1, HLA-DRB3, HLA-DRB4, HLA-DRB5, HLA-E, HLA-F, HLA-G, ITGA1, ITGA10, ITGA11, ITGA2, ITGA2B, ITGA3, ITGA4, ITGA5, ITGA6, ITGA7, ITGA8, ITGA9, ITGAV, ITGB1, ITGB2, ITGB3, ITGB4, ITGB5, ITGB6, ITGB7, ITGB8, LAMP1, LAMP2, NT5E, SDC1, SDC2, SDC3, SDC4, TFR2, TFRC, TSPAN6, TSPAN9
Column: JEX2-5-e70200-s002.xlsx-Cat1-GENE_Human

Genes (78): ACTA1, ACTA2, ACTB, ACTC1, ACTG2, ANXA1, ANXA11, ANXA13, ANXA2, ANXA3, ANXA4, ANXA5, ANXA6, ANXA7, ANXA8, ANXA9, ARRDC1, CAV1, CAV2, CAV3, CHMP1A, CHMP1B, CHMP2A, CHMP2B, CHMP3, CHMP4A, CHMP4B, CHMP4C, CHMP5, CHMP6, FLOT1, FLOT2, GAPDH, MAPT, MVB12A, MVB12B, PDCD6IP, RAB10, RAB18, RAB1A, RAB33B, RAB35, RAB5A, RAB5C, RAB7A, RHOA, SDCBP, SDCBP2, SNF8, TSG101, TUB, TUBA1A, TUBA3C, TUBA3D, TUBA3E, TUBA4A, TUBA8, TUBB, TUBB1, TUBB2A, TUBB2B, TUBB3, TUBB4A, TUBB4B, TUBB6, TUBB8, TUBB8B, TUBD1, TUBG1, VPS25, VPS28, VPS36, VPS37A, VPS37B, VPS37C, VPS4A, VPS4B, VTA1
Column: JEX2-5-e70200-s002.xlsx-Cat2-GENE_Human

Genes (245): ACE, ACE2, ACO1, ACTG1, ACTR3, ADK, AGL, AGO1, AGO2, AGO3, AGO4, ALB, ALDH1A1, ALDOA, APOA1, APOA2, APOA4, APOA5, APOB, APOBEC1, APOBEC3F, APOBEC3H, APOBEC4, APOC1, APOC2, APOC3, APOC4, APOD, APOE, APOF, APOH, APOL1, APOL2, APOL3, APOL4, APOL5, APOL6, APOLD1, APOM, APP, B4GAT1, BZW1, CALR, CD101, CDH17, CLSTN1, CLTC, CLU, CNDP2, CORO1C, CSN1S1, CSN2, CSN3, CTSD, EEF1A1, EEF1A2, EEF1G, EEF2, ENO1, ERP44, EXT1, EXT2, FAT4, FAU, FLNB, GCLC, GPD1, GPI, GSN, HGD, HMGCS1, HPD, HSP90AA1, HSP90AB1, HSPA13, HSPA8, IDH1, IGBP1, IGBP1C, IGDCC3, IGDCC4, IGLL1, IGLL5, IGSF10, IGSF11, IGSF21, IGSF3, IGSF5, IGSF6, IGSF8, IGSF9, IGSF9B, ISLR, ISLR2, JCHAIN, LALBA, LDHA, LGALS3BP, LOC102723407, LPA, LTF, MAT1A, MET, MSMB, MTHFD1, MYH9, NPM1, PCSK9, PEPD, PFKL, PGM1, PKM, PLEC, POTEE, POU2F2, PPP2R1A, PSAP, PSMC4, PYGL, RACK1, RPL10, RPL10A, RPL10L, RPL11, RPL12, RPL13, RPL13A, RPL14, RPL15, RPL17, RPL18, RPL18A, RPL19, RPL21, RPL22, RPL22L1, RPL23, RPL23A, RPL24, RPL26, RPL26L1, RPL27, RPL27A, RPL28, RPL29, RPL3, RPL30, RPL31, RPL32, RPL34, RPL35, RPL35A, RPL36, RPL36A, RPL36AL, RPL37, RPL37A, RPL38, RPL39, RPL39L, RPL3L, RPL4, RPL41, RPL5, RPL6, RPL7, RPL7A, RPL7L1, RPL8, RPL9, RPLP0, RPLP1, RPLP2, RPS10, RPS11, RPS12, RPS13, RPS14, RPS15, RPS15A, RPS16, RPS17, RPS18, RPS19, RPS19BP1, RPS2, RPS20, RPS21, RPS23, RPS24, RPS25, RPS26, RPS27, RPS27A, RPS27L, RPS28, RPS29, RPS3, RPS3A, RPS4X, RPS4Y1, RPS4Y2, RPS5, RPS6, RPS7, RPS8, RPS9, RPSA2, RRM1, SERPINE1, SERPINH1, SF3A1, SF3A2, SF3A3, SF3B1, SF3B2, SF3B3, SF3B4, SF3B5, SNRPA1, SNRPB, SNRPD1, SNRPD2, SNRPD3, SNRPE, SNRPF, SNRPG, SPTAN1, SPTBN1, TKT, TLN1, TUBA1B, TUBA1C, UBA52, UGP2, UMOD, VCP, VIM, VPREB1, VSIG10, VSIG10L, VSIG2, VSIG4, VSIG8, XPNPEP1
Column: JEX2-5-e70200-s002.xlsx-Cat3-GENE_Human

Genes (1220): AADAT, AARS2, AASS, ABAT, ABCA9, ABCB10, ABCB6, ABCB7, ABCB8, ABCD1, ABCD2, ABCD3, ABHD10, ABHD11, ACAA1, ACAA2, ACACA, ACACB, ACAD10, ACAD11, ACAD8, ACAD9, ACADL, ACADM, ACADS, ACADSB, ACADVL, ACAT1, ACCS, ACLY, ACO2, ACOD1, ACOT11, ACOT13, ACOT2, ACOT7, ACOT9, ACP6, ACSF2, ACSF3, ACSL1, ACSL6, ACSM1, ACSM2A, ACSM2B, ACSM3, ACSM4, ACSM5, ACSS1, ACSS3, ACTN1, ACTN4, ADCK1, ADCK2, ADCK5, ADCY10, ADHFE1, AFG1L, AFG3L2, AGK, AGMAT, AGPAT4, AGPAT5, AGXT, AGXT2, AHCYL1, AIFM1, AIFM2, AIFM3, AK2, AK3, AK4, AKAP1, AKAP10, AKR1B10, AKR7A2, ALAS1, ALAS2, ALDH18A1, ALDH1B1, ALDH1L1, ALDH1L2, ALDH2, ALDH3A2, ALDH4A1, ALDH5A1, ALDH6A1, ALDH7A1, ALDH9A1, ALKBH1, ALKBH7, AMACR, AMT, ANGEL2, ANTKMT, APEX1, APOO, APOOL, ARF5, ARF6, ARG2, ARL2, ARMC10, ARMCX1, ARMCX2, ARMCX3, ARMCX6, ASF1B, ASPNAT, ATAD1, ATAD3A, ATAD3B, ATG101, ATG13, ATG16L1, ATG2A, ATG2B, ATG5, ATG9A, ATG9B, ATP23, ATP5F1A, ATP5F1B, ATP5F1C, ATP5F1D, ATP5F1E, ATP5IF1, ATP5MC1, ATP5MC2, ATP5MC3, ATP5ME, ATP5MF, ATP5MF-PTCD1, ATP5MG, ATP5MJ, ATP5MK, ATP5PB, ATP5PD, ATP5PF, ATP5PO, ATPAF1, ATPAF2, ATPSCKMT, AUH, AURKAIP1, BAD, BAK1, BAX, BBC3, BCAT2, BCKDHA, BCKDHB, BCKDK, BCL2, BCL2A1, BCL2L1, BCL2L10, BCL2L11, BCL2L13, BCL2L2, BCO2, BCS1L, BDH1, BID, BIK, BLOC1S1, BNIP3, BNIP3L, BOK, BOLA1, BOLA3, BPHL, C15orf61, C1QBP, C2orf69, C5orf63, C6orf136, C8orf82, CA5A, CA5B, CANX, CARS2, CASP3, CASP8, CASP9, CAT, CBR3, CBR4, CCDC127, CCDC51, CCDC90B, CDK5RAP1, CENPA, CEP89, CHCHD1, CHCHD10, CHCHD2, CHCHD3, CHCHD4, CHCHD5, CHCHD6, CHCHD7, CHDH, CHPT1, CISD1, CISD3, CKMT1A, CKMT1B, CKMT2, CLPB, CLPP, CLPX, CLYBL, CMC1, CMC2, CMC4, CMPK2, COA1, COA3, COA4, COA5, COA6, COA7, COA8, COASY, COMT, COMTD1, COQ10A, COQ10B, COQ2, COQ3, COQ4, COQ5, COQ6, COQ7, COQ8A, COQ8B, COQ9, COX10, COX11, COX14, COX15, COX16, COX17, COX18, COX19, COX20, COX4I1, COX4I2, COX5A, COX5B, COX6A1, COX6A2, COX6B1, COX6B2, COX6C, COX7A1, COX7A2, COX7A2L, COX7B, COX7B2, COX7C, COX8A, COX8C, COXFA4, COXFA4L3, CPOX, CPS1, CPT1A, CPT1B, CPT1C, CPT2, CRAT, CRLS1, CROT, CRY1, CRYZ, CS, CSKMT, CYB5B, CYB5R3, CYC1, CYCS, CYP11A1, CYP11B1, CYP11B2, CYP24A1, CYP27A1, CYP27B1, D2HGDH, DAP3, DARS2, DBI, DBT, DCAKD, DCXR, DDX28, DECR1, DELE1, DGLUCY, DGUOK, DHODH, DHRS1, DHRS2, DHRS4, DHRS7B, DHTKD1, DHX30, DIABLO, DLAT, DLD, DLST, DMAC1, DMAC2, DMAC2L, DMGDH, DMPK, DNA2, DNAJA3, DNAJC11, DNAJC15, DNAJC19, DNAJC28, DNAJC30, DNAJC4, DNLZ, DNM1L, DTYMK, DUS2, DUT, EARS2, ECH1, ECHDC1, ECHDC2, ECHDC3, ECHS1, ECI1, ECI2, ECSIT, EFHD1, EHHADH, ELAC2, ENDOG, EPHX2, ERAL1, ETFA, ETFB, ETFBKMT, ETFDH, ETFRF1, ETHE1, EXD2, EXOG, FABP1, FAHD1, FAHD2A, FAM162A, FAM185A, FARS2, FASN, FASTK, FASTKD1, FASTKD2, FASTKD3, FASTKD4, FASTKD5, FBXL4, FDPS, FDX1, FDX2, FDXR, FECH, FH, FHIT, FIS1, FKBP10, FKBP8, FLAD1, FMC1, FOXRED1, FPGS, FTH1, FTMT, FUNDC1, FUNDC2, FXN, GADD45GIP1, GARS1, GATB, GATC, GATD3, GATM, GCAT, GCDH, GCSH, GDAP1, GFER, GFM1, GFM2, GHITM, GLDC, GLOD4, GLRX2, GLRX5, GLS, GLS2, GLUD1, GLUD2, GLYAT, GLYCTK, GOLGA2, GOLPH3, GOT2, GPAM, GPAT2, GPD2, GPT2, GPX1, GPX4, GRHPR, GRPEL1, GRPEL2, GRSF1, GSR, GSTK1, GSTZ1, GTPBP10, GTPBP3, GTPBP6, GUF1, GUK1, H1-0, H1-1, H1-10, H1-2, H1-3, H1-4, H1-5, H1-6, H1-7, H1-8, H2AB1, H2AB2, H2AC1, H2AC11, H2AC12, H2AC14, H2AC18, H2AC20, H2AC21, H2AC25, H2AC4, H2AC6, H2AC7, H2AJ, H2AL3, H2AP, H2AX, H2AZ1, H2AZ2, H2BC1, H2BC11, H2BC12, H2BC12L, H2BC13, H2BC14, H2BC15, H2BC17, H2BC18, H2BC21, H2BC26, H2BC3, H2BC4, H2BC5, H2BC9, H2BK1, H2BW1, H2BW2, H3-3A, H3-4, H3-5, H3-7, H3C1, H3C15, H3Y1, H3Y2, H4C1, H4C7, HADH, HADHA, HADHB, HAGH, HAO2, HARS2, HCCS, HDHD3, HDHD5, HEBP1, HEMK1, HIBADH, HIBCH, HIGD1A, HIGD2A, HINT1, HINT2, HINT3, HMGCL, HMGCS2, HOGA1, HPDL, HSCB, HSD17B10, HSD17B4, HSD17B8, HSDL1, HSDL2, HSPA5, HSPA9, HSPD1, HSPE1, HTATIP2, HTD2, HTRA2, IARS2, IBA57, IDE, IDH2, IDH3A, IDH3B, IDH3G, IDI1, IFI27, IMMP1L, IMMP2L, IMMT, ISCA1, ISCA2, ISCU, ISOC2, IVD, KARS1, KGD4, KMO, KRT1, KRT10, KRT14, KRT18, KRT2, KRT5, KRT6A, KRT6B, KRT9, KYAT3, L2HGDH, LACTB, LACTB2, LAP3, LARS2, LDHAL6B, LDHB, LDHD, LETM1, LETM2, LETMD1, LIAS, LIG3, LIPT1, LIPT2, LMNA, LMNB1, LONP1, LRPPRC, LYPLA1, LYPLAL1, LYRM1, LYRM2, LYRM4, LYRM7, LYRM9, MACROD1, MACROH2A1, MACROH2A2, MAIP1, MALSU1, MAOA, MAOB, MARCHF5, MARS2, MAVS, MCAT, MCCC1, MCCC2, MCCD1, MCEE, MCL1, MCRIP2, MCU, MCUB, MCUR1, MDH2, ME2, ME3, MECR, METAP1D, METTL15, METTL17, METTL4, METTL5, METTL8, MFF, MFN1, MFN2, MGARP, MGME1, MGST1, MGST3, MICOS10, MICOS13, MICU1, MICU2, MICU3, MIEF1, MIEF2, MIGA1, MIGA2, MIMS1, MIMS2, MIPEP, MISO1, MIX23, MLYCD, MMAA, MMAB, MMADHC, MMUT, MOCS1, MPC1, MPC1L, MPC2, MPST, MPV17, MPV17L, MPV17L2, MRM1, MRM2, MRM3, MRPL1, MRPL10, MRPL11, MRPL12, MRPL13, MRPL14, MRPL15, MRPL16, MRPL17, MRPL18, MRPL19, MRPL2, MRPL20, MRPL21, MRPL22, MRPL23, MRPL24, MRPL27, MRPL28, MRPL3, MRPL30, MRPL32, MRPL33, MRPL34, MRPL35, MRPL36, MRPL37, MRPL38, MRPL39, MRPL4, MRPL40, MRPL41, MRPL42, MRPL43, MRPL44, MRPL45, MRPL46, MRPL47, MRPL48, MRPL49, MRPL50, MRPL51, MRPL52, MRPL53, MRPL54, MRPL55, MRPL57, MRPL58, MRPL9, MRPS10, MRPS11, MRPS12, MRPS14, MRPS15, MRPS16, MRPS17, MRPS18A, MRPS18B, MRPS18C, MRPS2, MRPS21, MRPS22, MRPS23, MRPS24, MRPS25, MRPS26, MRPS27, MRPS28, MRPS30, MRPS31, MRPS33, MRPS34, MRPS35, MRPS5, MRPS6, MRPS7, MRPS9, MRRF, MRS2, MSRA, MSRB2, MSRB3, MT-ATP6, MT-ATP8, MT-CO1, MT-CO2, MT-CO3, MT-CYB, MT-ND1, MT-ND2, MT-ND3, MT-ND4, MT-ND4L, MT-ND5, MT-ND6, MTARC1, MTARC2, MTCH1, MTCH2, MTERF1, MTERF2, MTERF3, MTERF4, MTFMT, MTFP1, MTFR1, MTFR1L, MTFR2, MTG1, MTG2, MTHFD1L, MTHFD2, MTHFD2L, MTHFS, MTIF2, MTIF3, MTO1, MTPAP, MTRES1, MTRF1, MTRF1L, MTRFR, MTX1, MTX2, MTX3, MUL1, MUTYH, MYG1, MYO19, NADK2, NAGS, NARS2, NAXD, NAXE, NBR1, NDUFA1, NDUFA10, NDUFA11, NDUFA12, NDUFA13, NDUFA2, NDUFA3, NDUFA5, NDUFA6, NDUFA7, NDUFA8, NDUFA9, NDUFAB1, NDUFAF1, NDUFAF2, NDUFAF3, NDUFAF4, NDUFAF5, NDUFAF6, NDUFAF7, NDUFAF8, NDUFB1, NDUFB10, NDUFB11, NDUFB2, NDUFB3, NDUFB4, NDUFB5, NDUFB6, NDUFB7, NDUFB8, NDUFB9, NDUFC1, NDUFC2, NDUFS1, NDUFS2, NDUFS3, NDUFS4, NDUFS5, NDUFS6, NDUFS7, NDUFS8, NDUFV1, NDUFV2, NDUFV3, NEU4, NFS1, NFU1, NGRN, NIF3L1, NIPSNAP1, NIPSNAP2, NIPSNAP3A, NIPSNAP3B, NIT1, NIT2, NLN, NLRX1, NME3, NME4, NME6, NMNAT3, NNT, NOA1, NOCT, NRDC, NSUN2, NSUN3, NSUN4, NT5DC2, NT5DC3, NT5M, NTHL1, NUBPL, NUDT13, NUDT19, NUDT2, NUDT5, NUDT6, NUDT8, NUDT9, OAT, OCIAD1, OCIAD2, OGDH, OGDHL, OGG1, OMA1, OPA1, OPA3, OSBPL1A, OSGEPL1, OTC, OXA1L, OXCT1, OXCT2, OXLD1, OXNAD1, OXR1, OXSM, PABPC5, PAICS, PAM16, PANK2, PARK7, PARL, PARS2, PC, PCBD2, PCCA, PCCB, PCK2, PDE12, PDE2A, PDF, PDHA1, PDHA2, PDHB, PDHX, PDK1, PDK2, PDK3, PDK4, PDP1, PDP2, PDPR, PDSS1, PDSS2, PET100, PET117, PEX11B, PGAM5, PGS1, PHB1, PHB2, PHYH, PICK1, PIF1, PIGBOS1, PINK1, PISD, PITRM1, PLD6, PLGRKT, PLPBP, PLSCR3, PMAIP1, PMPCA, PMPCB, PNKD, PNPLA8, PNPO, PNPT1, POLB, POLDIP2, POLG, POLG2, POLQ, POLRMT, PPA2, PPIF, PPM1K, PPOX, PPTC7, PRDX2, PRDX3, PRDX4, PRDX5, PRDX6, PRELID1, PRELID2, PRELID3A, PRELID3B, PREPL, PRIMPOL, PRKACA, PRKN, PRODH, PRODH2, PRORP, PRSS35, PRXL2A, PTCD1, PTCD2, PTCD3, PTGES2, PTGR3, PTPMT1, PTRH1, PTRH2, PUS1, PUSL1, PXMP2, PXMP4, PYCR1, PYCR2, PYURF, QDPR, QRSL1, QTRT1, RAB24, RAB5IF, RARS2, RBFA, RCC1L, RDH13, RDH14, RECQL4, REXO2, RFK, RHOT1, RHOT2, RIDA, RMDN1, RMDN3, RMND1, RNASEH1, ROMO1, RPIA, RPUSD3, RPUSD4, RSAD1, RTL10, RTN4IP1, SAMM50, SARDH, SARS2, SCO1, SCO2, SCP2, SDHA, SDHAF1, SDHAF2, SDHAF3, SDHAF4, SDHB, SDHC, SDHD, SDR39U1, SDSL, SELENOO, SEPTIN4, SERAC1, SERHL2, SETD9, SFXN1, SFXN2, SFXN3, SFXN4, SFXN5, SHMT2, SIRT3, SIRT4, SIRT5, SLBP, SLC25A1, SLC25A10, SLC25A11, SLC25A12, SLC25A13, SLC25A14, SLC25A15, SLC25A16, SLC25A18, SLC25A19, SLC25A20, SLC25A21, SLC25A22, SLC25A23, SLC25A24, SLC25A25, SLC25A26, SLC25A27, SLC25A28, SLC25A29, SLC25A3, SLC25A30, SLC25A31, SLC25A32, SLC25A33, SLC25A34, SLC25A35, SLC25A36, SLC25A37, SLC25A38, SLC25A39, SLC25A4, SLC25A40, SLC25A41, SLC25A42, SLC25A43, SLC25A44, SLC25A45, SLC25A46, SLC25A47, SLC25A48, SLC25A5, SLC25A51, SLC25A52, SLC25A53, SLC25A6, SLC30A9, SLC8B1, SLIRP, SMDT1, SMIM20, SMIM8, SNAP29, SND1, SOD1, SOD2, SPATA19, SPATA20, SPG7, SPHK2, SPHKAP, SPIRE1, SPR, SPRYD4, SPTLC2, SQOR, SSBP1, STAR, STARD7, STOM, STOML2, STX17, STYXL1, SUCLA2, SUCLG1, SUCLG2, SUGCT, SUOX, SUPV3L1, SURF1, SYNJ2BP, TACO1, TAMM41, TARS2, TCAIM, TDRKH, TEFM, TFAM, TFB1M, TFB2M, THEM4, THEM5, THG1L, THNSL1, TIMCC, TIMM10, TIMM10B, TIMM13, TIMM17A, TIMM17B, TIMM21, TIMM22, TIMM23, TIMM29, TIMM44, TIMM50, TIMM8A, TIMM8B, TIMM9, TIMMDC1, TK2, TMEM11, TMEM126A, TMEM126B, TMEM143, TMEM14C, TMEM177, TMEM186, TMEM205, TMEM65, TMEM70, TMLHE, TOMM20, TOMM20L, TOMM22, TOMM34, TOMM40, TOMM40L, TOMM5, TOMM6, TOMM7, TOMM70, TOP1MT, TOP3A, TRAP1, TRIAP1, TRIT1, TRMT1, TRMT10C, TRMT2B, TRMT5, TRMT61B, TRMU, TRNT1, TRUB2, TSFM, TSPO, TST, TSTD1, TTC19, TUFM, TWNK, TXN2, TXNRD1, TXNRD2, UCP1, UCP2, UCP3, UNG, UQCC1, UQCC2, UQCC3, UQCC4, UQCR10, UQCR11, UQCRB, UQCRC1, UQCRC2, UQCRFS1, UQCRH, UQCRQ, USP30, VARS2, VDAC1, VDAC2, VDAC3, VPS13D, VWA8, WARS2, XPNPEP3, YARS2, YBEY, YME1L1, YRDC
Column: JEX2-5-e70200-s002.xlsx-Cat4-GENE_Human

Paper: PMC13730444 (part 1 of 2)
